Source: Rummagene, which extracts columns of genes from supplementary tables. Genes are given as human symbols even where the study used another organism, and not in the table's order.

Genes (23): DDR1, CD38, NMNAT1, MRAP, EDA2R, KYNU, DRAXIN, TMPRSS5, WFIKKN1, PVR, RGMB, VWC2, EZR, MSR1, CD200, MATN3, PRTG, MANF, NRP2, FRZB, SCARA5, GZMA, SIGLEC1
Column: mmc1.pdf-11-Unnamed_0; mmc2.pdf-20-Unnamed_0

Paper: PMC11664412
